Source: Rummagene, which extracts columns of genes from supplementary tables. Genes are given as human symbols even where the study used another organism, and not in the table's order.

Genes (12): CEBPA, DPYSL3, FHIT, HNF4A, KLF4, NKX3-1, PAWR, SLC5A5, TP53, TRPV5, VHL, WT1
Column: cells-10-00591.nxml--Gene
Caption: performed, using various saRNA-based therapies for the treatment of a multitude of different diseases (**Table 2**)  Significant preclinical and clinical studies on the features of saRNA-based therapeuticsCEBPAP21WT1EcadKLF4TP53HIC-1PAWRNKX3-1TRPV5VHLNISDPYSL3Nos2Notch1HNF4AFHIT

Paper: PMC8001863
